Gene lists read by software from the paper's tables and supplementary files (Rummagene). Names were converted to human gene symbols, whatever the organism studied; row order is not kept.

Genes (6): GPANK1, PRB3, CLIC1, BAG6, MSH5, C6orf47
Column: 12913_2016_Article_1319.nxml--Focus_group
Caption: people participated in the focus groups; each group was composed of between four and **1**  Details of focus groupsG1G2G3G4G5G6G7G8G9

Paper: PMC4847193
